Paper: PMC11219036
Gene lists read by software from the paper's tables and supplementary files (Rummagene). Names were converted to human gene symbols, whatever the organism studied; row order is not kept.

Column: elife-90551-supp1.docx-0-HUGO_ID
Genes (41): GRXCR2, NUP35, TPR, PIK3CG, UTP11, SKA1, RNF111, TMX3, MMGT1, AP3M1, TOPBP1, SLC4A2, CANX, COPS3, TP53TG3C, MOGS, RFT1, UHRF1, FPR1, WDR83, PPP2R2A, MRPL20, ESCO2, NR1H2, RPS2, ELOB, MRPL17, SLC25A26, STAT3, MARCHF7, TPI1, CA2, SETD1A, CT47A6, SLC9A1, C1QB, THG1L, GANAB, PARP12, MARS2, MSMB

Column: elife-90551-supp1.docx-2-HUGO_gene_name
Genes (5): PIK3CG, CA2, SLC4A2, FPR1, SLC9A1
